Paper: PMC10032635
Gene lists read by software from the paper's tables and supplementary files (Rummagene). Names were converted to human gene symbols, whatever the organism studied; row order is not kept.

Column: v1.xml-Table_1-Gene_Symbol
Genes (9): MYO18B, CFL2, LMOD3, TPM2, KLHL40, RYR1, CPSF4, ACTA1, TNNT1
